Paper: PMC6694750
Source: Rummagene, which extracts columns of genes from supplementary tables. Genes are given as human symbols even where the study used another organism, and not in the table's order.

Column: mmc1.docx-27-READ_ALOUD_EACH_STORY_SUBSEQUENT_QUESTIONs_AND_RESPONSE_CODES_NAMES_SHOULD_BE_ADOPTED_TO_LOCAL_CONTEXT_AND_BE_MALE_FEMALE_DEPENDING_ON_THE_SEX_OF_THE_RESPONDENT_1
Caption: Supplementary data 1
Genes (5): C4A, DIO3, C3, DIO2, C2
